Paper: PMC12586541
Gene lists read by software from the paper's tables and supplementary files (Rummagene). Names were converted to human gene symbols, whatever the organism studied; row order is not kept.

Column: 41698_2025_Article_1118.nxml-Table_1-Somatic_variants
Genes (8): BAP1, CREBBP, EGFR, FOXL2, LRP1B, RUNX1T1, TP53, XPA
